Paper: PMC3092000
Source: Rummagene, which extracts columns of genes from supplementary tables. Genes are given as human symbols even where the study used another organism, and not in the table's order.

Column: v1.xml--Gene
Genes (6): TLR3, IRF1, IL1R1, TLR2, TLR9, TLR4
